Paper: PMC3959674
Gene lists read by software from the paper's tables and supplementary files (Rummagene). Names were converted to human gene symbols, whatever the organism studied; row order is not kept.

Column: jah3-3-e000437.pdf-6-Table_5_Continued
Genes (6): MT-ND6, MT-ND4, MT-ATP8, MT-ATP6, MT-ND3, MT-ND5
